Gene lists read by software from the paper's tables and supplementary files (Rummagene). Names were converted to human gene symbols, whatever the organism studied; row order is not kept.

Genes (14): SLC2A4, BMPR1A, LEP, SLC2A2, SLC2A3, FLT1, IRS1, BMP8A, PRDM16, TCF7L2, CPT1A, LIPA, KDR, VEGFA
Column: genes-12-00307.nxml--miRNA_Name
Caption: hsa-miR-133a-3p, hsa-miR-185-5p and hsa-miR-200c-3p was downregulated and hsa-miR-875-5p was up-regulated (results are presented in **Table 4**)  Results of the expression of miRNAs by quantitative PCR-TLDA (TaqMan low density array) arrays in leukocytes in the high FGF21 versus low FGF21 grouphsa-miR-133a-3pVEGFAPRDM16hsa-miR-185-5phsa-miR-200c-3pFLT1KDRTCF7L2hsa-miR-875-5pCPT1AIRS1LEPLIPASLC2A2SLC2A3SLC2A4BMP8ABMPR1A

Paper: PMC7926457
